Paper: PMC9159620
Source: Rummagene, which extracts columns of genes from supplementary tables. Genes are given as human symbols even where the study used another organism, and not in the table's order.

Column: pbio.3001653.s021.docx-0-Gene_symbol
Caption: 2−ΔΔCT method. The experiment was repeated in triplicate. The primers used are listed in **S6 Table**  List of qRT-PCR primers.(DOCX)  Click here for additional data file
Genes (8): CACNA1S, GAPDH, BDNF, RPS6KA1, PRKCA, IGF1, RPS6KA3, EXOC2

Column: pbio.3001653.s019.xlsx-Sheet1-S4_Table_Frequency_of_the_genes_in_TOP_10_enriched_GO_terms
Caption: in 8 and 5 of the top 10 enriched biological processes, respectively (Fig 6E, **S4 Table**)  Frequency of the genes in top 10 enriched GO terms.Related to Fig 6E.(XLSX)  Click here for additional data file
Genes (225): MUSTN1, NRF1, TSPYL5, CHST10, ORC6, SUB1, DGAT2, GUF1, SPP1, LURAP1L, ENG, BCKDHB, ARG2, RPA3, SECISBP2, RARRES2, PDF, MRPL49, ALKAL2, LPAR6, GJA1, GATA2, BCL2, FEN1, PHPT1, ISL2, LEPR, JADE1, TCF7L1, BDNF, ENO2, HYAL2, C1QB, RPL26, CCL4, MXD4, TMEM100, MYCN, GALNT9, MAN2A1, NLRP6, APOD, WWTR1, LPL, TRPC3, CDCA7L, CRACR2A, FOXC1, RNASEH2A, TRIM34, NFYB, SLC29A1, ZKSCAN7, FGR, DCC, MASP1, RPL24, HMBS, GABRB2, VGLL2, NOP10, PYM1, MRPS12, IL22RA2, CD4, ZC3H8, PIGF, RPS27, TARBP2, MGAT5, IRF8, HMGN5, MECOM, KITLG, MMP8, TMPRSS6, SCARF1, RPS4Y2, FCGR1A, SLC15A3, POLR2K, RPL21, CBR1, ADCYAP1R1, PHF6, RPL32, ABLIM2, MAFA, ADORA1, MED27, BUB1, CRY1, ETV4, ESCO2, HP, ZFP91, RPL30, STYXL1, ACVRL1, TMA7, FOXP4, ZBTB16, HDGF, SLAMF1, IGFBP6, RPL10L, STEAP4, BMP6, TSPOAP1, TRAF5, MESP2, NACA, RIPK4, RPL34, CALCB, MXI1, DNAJB1, CYBA, PPIA, MBP, SAMD11, DSCC1, PPAT, MAIP1, CUEDC2, RPL29, FLT3LG, CLN3, MSANTD1, B3GALT1, ALDOB, OXCT1, GMNN, ZNHIT1, PGAP2, HLF, S100A7A, EXTL1, MSL3, CHP2, MTG2, RASSF2, CARD9, USP2, SENP1, BCL2L12, RAMP3, ZBTB34, IGF1, VEGFB, C5AR2, C2CD4B, TCF24, KLF16, RYBP, SS18, THAP7, HK3, SRD5A1, MRPS14, SERTAD1, SPHK1, CD34, ZFP82, ZNF250, NCK2, MED17, DIXDC1, SSTR3, XRCC2, MRPL35, ARHGEF5, VNN1, RAB20, HOXD3, TCEA2, OST4, HIC2, PTPRU, SETDB2, RNASEK, PRR5L, TNFRSF1B, RMDN3, ADAM8, C5AR1, DUSP16, HMGB3, CSGALNACT1, TEAD4, TICRR, C5, SMTNL1, TET1, GINS4, POLD3, PTGS1, RPL41, DPY30, MRPL1, MOGS, MARCKSL1, AQP1, TP73, ZSCAN20, MRPL41, NDST3, TIFA, AVP, RPL28, ZFP41, GGT1, HMGB2, MT3, FZD4, MT-CO2, CDKN1C, HOPX, SLC6A12, MSX1, ZC3H10, UNC13B, FUT1, TUSC2, PRICKLE1
